Paper: PMC12231182
Gene lists read by software from the paper's tables and supplementary files (Rummagene). Names were converted to human gene symbols, whatever the organism studied; row order is not kept.

Column: supplementary_materials.pdf-3-Gene
Genes (10): ANGPTL4, CCL2, FKBP5, ITGA10, LRP10, NR3C1, PER1, PLAU, RND1, VWF
